Gene lists read by software from the paper's tables and supplementary files (Rummagene). Names were converted to human gene symbols, whatever the organism studied; row order is not kept.

Genes (14): ASXL1, ASXL2, CALR, CEBPA, CSMD1, EZH2, GATA2, IDH1, KIT, KRAS, NPM1, NRAS, RUNX1, SETBP1
Column: 277_2025_6451_MOESM1_ESM.pdf-9-Mutations

Genes (5): STAG2, TET2, TP53, U2AF1, WT1
Column: 277_2025_6451_MOESM1_ESM.pdf-10-SETD2

Genes (14): ASXL1, ASXL2, BRAF, CALR, CBL, CSF3R, JAK2, KIT, KRAS, NRAS, PTPN11, SRSF2, U2AF1, ZRSR2
Column: 277_2025_6451_MOESM1_ESM.pdf-11-Unnamed_0

Genes (18): CEBPA, CSMD1, DNMT3A, ETNK1, FAT1, GATA2, IDH1, IDH2, KMT2A, MPL, NPM1, PHF6, RUNX1, SETBP1, STAG2, TET2, TP53, WT1
Column: 277_2025_6451_MOESM1_ESM.pdf-12-SETD2

Paper: PMC12283831
